Paper: PMC6953140
Source: Rummagene, which extracts columns of genes from supplementary tables. Genes are given as human symbols even where the study used another organism, and not in the table's order.

Column: 40662_2019_Article_167.nxml--Gene
Caption: Biosystems, Foster City, CA. Quantitative real-time PCR (q-RTPCR) was performed using gene-specific primers (Table **2**)  Primer sequenceCBSMTHFRCSECYTBDRP1MFN2LC3OPTNDNMT1β-ACTINCBS promoter (− 116 to + 64)MTHFR promoter (− 406 to − 233)
Genes (7): CBS, MTHFR, OPTN, MFN2, MAP1LC3A, MT-CYB, DNMT1
